Paper: PMC9279655
Gene lists read by software from the paper's tables and supplementary files (Rummagene). Names were converted to human gene symbols, whatever the organism studied; row order is not kept.

Column: Table_2.xlsx-Sheet1-Supplementary_Table_S2_Top30_genes_with_the_highest_degree_of_intramodule_connectivity_from_Fudan_and_TCGA_dataset
Caption: find any consistent gene sets in the analysis of the M2 infiltrated groups ( **Supplementary Table S2**)  Click here for additional data file
Genes (28): CMPK2 PARP9 STAT1 HERC5 PARP14 IFI44 IFIT1 OAS1 OAS2 SAMD9 PARP12 MX1 XAF1 ISG15 DDX60 EPSTI1 RSAD2 OAS3 IFI35 IFIT2 IFIH1 SAMD9L OASL IFIT5 GBP4 PSMB9 IFI44L IFIT3

Column: Table_2.xlsx-Sheet1-Unnamed_4
Caption: find any consistent gene sets in the analysis of the M2 infiltrated groups ( **Supplementary Table S2**)  Click here for additional data file
Genes (29): RSAD2 OAS1 IFIH1 PSMB9 STAT1 RIGI DTX3L DDX60 OAS3 OASL IFIT1 IFIT3 MX1 HERC6 XAF1 IFI44L PARP14 IFI35 SAMD9L IFI44 TRIM22 SAMD9 IFI6 UBE2L6 IFIT2 CMPK2 OAS2 TAP1 PARP9

Column: Table_2.xlsx-Sheet1-Unnamed_6
Caption: find any consistent gene sets in the analysis of the M2 infiltrated groups ( **Supplementary Table S2**)  Click here for additional data file
Genes (29): HSP90AB1 TJAP1 MRPL14 BYSL TBCC MEA1 MRPL2 PPP2R5D GTPBP2 MTCH1 RNF8 OR4C15 POLR1C ABCC10 RRP36 TOMM6 MRGPRX1 MRPS10 XPO5 TMEM63B YIPF3 UCMA CUL7 KLHDC3 KLC4 FRS3 MRPS18A MAD2L1BP SLC35B2

Column: Table_1.xlsx-Sheet1-Supplementary_Table_S1_List_of_RT-qPCR_primers_used_in_this_study
Caption: applying the 2−ΔΔCT calculation method. For a detailed list of RT-qPCR primer sequences, see **Supplementary Table S1**  Click here for additional data file
Genes (9): MRC1 CD163 GAPDH IL10 CD80 IL6 IDO1 IFI35 ARG1
